Paper: PMC10033758 (part 1 of 4)
Gene lists read by software from the paper's tables and supplementary files (Rummagene). Names were converted to human gene symbols, whatever the organism studied; row order is not kept.

Column: Table2.XLSX-H226HvsN20-Unnamed_3
Caption: Click here for additional data file
Genes (1776): COMMD6, ARRDC3, FAM91A1, RPL30, HAUS1, NOP2, CEMIP2, CMC2, NOL11, CTSB, NELFCD, APIP, LONRF2, ALDH18A1, ERC1, EEIG1, PRKCI, WFS1, UBE4B, UNC93B1, NALCN, MRPL15, QTRT1, LYRM4, LAMTOR1, SCRN3, FDFT1, USP40, ABHD2, GMNN, ACSM3, CCNG2, TALDO1, NEMP1, IDH3A, MZT1, UNC119, SPIDR, TBC1D14, DCAF13, AKR1B1, NNT, ACKR3, PHACTR2, ECI1, DNAJA1, MKNK1, PIGN, PHLPP1, MTCH1, NSF, TGFB1, MRI1, LAPTM4B, ZBED11, SLC25A6, AGK, PLSCR1, EGLN3, BNC2, TRAFD1, ENTPD6, PNKP, PPP1R10, TCTN3, BFAR, TMOD1, KCTD2, MPDU1, NISCH, WDR91, C4B, NAT10, MTA2, RBM33, AIMP2, DNAJC19, CAMK2D, WWP2, EVA1C, CDK10, COL1A1, CDK2, ATP5PO, ADAM15, ECSCR, SCN1A, AASDH, ALKBH5, HNRNPM, TMEM63C, HMGCR, PPARGC1B, MEMO1, TIA1, SLC25A12, PCYOX1L, SLC25A11, DNER, PTGES2, LAMC3, PMPCA, DEDD2, ZMPSTE24, SLC2A3, PSMD8, SELENBP1, SCML1, CGN, FOCAD, SLC38A1, TMEM178B, EIF3F, WDR45B, DMD, RBIS, IL1R1, PARN, TRAPPC10, ITGAE, CHMP3, HDAC1, IL6, MED20, MFGE8, ZNF101, RFWD3, SLC18B1, GYG2, CHD5, POFUT4, GCNT2, TFDP1, CCT7, EPS8, TGIF1, EIF2B3, SHQ1, TSEN2, SDHD, TMEM175, RBM25, TMEM45A, COA1, AP4B1, PPM1B, EARS2, TRAF7, ANXA4, POLR1B, MEOX1, LPAR5, DPAGT1, PHACTR4, TSPAN18, SAMM50, U2AF2, ACTR3, RPL7L1, NDUFA2, SERPINB7, MAL2, SLC11A2, TANGO6, KDM3A, LRRN1, UGP2, CAPG, ADGRG2, STAT6, BPHL, ZSCAN31, MCC, GALNT9, TNIK, GHR, ENOPH1, IL1B, MRPL28, SCFD2, MTUS1, SNX14, UBE3C, SMARCA4, PSMD11, JPH1, SEPHS1, VCP, NAPEPLD, JCAD, YARS1, PLCXD1, GLMP, TUBA1C, KRT4, CCND3, PSMD12, FASTKD1, TSLIG1, NEDD4, C1S, LDHA, UTP3, COL1A2, EIF2B1, SMG6, MOB3A, CDYL, ITLN1, SMG1, POLH, LIMS2, MTURN, LHFPL2, PPP2R1A, RASAL2, GTF3C3, SHC1, ZNF738, IL20RB, B3GALNT2, UQCR10, C4orf36, COG4, UBA1, UTP11, CCT5, EPHA2, MACROH2A2, GTF2IRD1, RBM14-RBM4, FANCA, TSN, STK38L, PJA1, CDCP1, HSD17B4, PSG5, SNRNP25, PRDX2, PGM5, WDR12, GCSH, RASSF3, FBXO2, HS2ST1, COX6B2, SLC38A6, MKLN1, CISD1, LEPROTL1, CNGB1, NEMF, NDUFAF5, CENPN, GAR1, IMPDH2, RAB31, SENP3, UBR5, MTF2, FBLN5, ACYP2, EPHA5, SLC16A1, SLC22A5, SLC33A2, METTL21A, F2R, OTUD4, KRT17, TM2D2, SIRT2, TMEM138, DDX42, NUP88, NME7, PER3, CTSC, SKAP2, SRSF1, BCL2L2-PABPN1, PPIL1, RAB7A, TGFBI, CXXC5, TCP11L1, RPH3A, KLK10, EIF3G, AURKAIP1, SLC2A1, EPS8L1, MTOR, CS, CDH8, COBLL1, ATP2A3, NDUFB2, TSPAN8, CHAF1B, S1PR5, ITSN1, UTP20, TRIM26, RPL27, SERPINH1, CNOT9, TAX1BP1, MFSD2A, CALU, FANCD2, GLMN, PHKB, UBAP2L, MCM5, UPK3B, KRT86, CENPU, RPL9, BRCA1, P2RX5, COG6, HSPA4L, PFKM, SLC7A6OS, CCT3, ADSL, CCNL2, GGA2, SLC25A17, MRPL3, ACOT9, ACOT1, CTPS2, MECR, CTPS1, G6PC3, YIF1B, EML3, ABHD14A-ACY1, CCDC7, INTS4, KPNB1, ZNF90, DTD2, MECP2, HADHB, PPP1R3D, GFUS, CDK11A, EWSR1, MYOF, NNMT, MIA2, QRSL1, LOX, HGH1, ZNF638, DESI1, DBP, CLDN15, PEPD, MEGF6, POLR1A, PPT1, CENPV, MEN1, TSC22D1, SMARCD2, BCL9, RPL34, SLC7A6, MOV10, RBM47, ADGRD1, TBC1D31, TOP1, TIMM13, CCDC92, USP39, CLINT1, IPO5, PUM3, MCCC2, PTPRQ, ACAT1, TNPO2, N4BP2L2, RAI14, KNTC1, CNRIP1, SSRP1, EIF2S3, NDUFB1, CRB2, DMAC1, GFPT2, SLC47A2, TAF2, COL18A1, AP5M1, SLC31A1, SNRPD2, SULT1A1, COTL1, IFT88, UBA52, WDR36, SLC4A7, BARD1, SPNS1, ABHD16A, ITLN2, SMDT1, TPD52L1, HACD3, BLOC1S1, STAM, CCDC167, NETO2, TBC1D2B, GCLM, SERAC1, KIF21A, AGPAT3, USP2, MFN1, RPAP1, MFN2, GNPNAT1, RPS19, TRIP10, PIP5K1A, PFKP, NEBL, KCNAB2, CRIP1, SINHCAF, NASP, TMEM200A, GLB1L, CFAP20, GRAMD2B, SLIT2, TOP3A, SERF2, FBXW7, CYC1, HIF1A, CA11, ZNF268, MICOS10, ATPAF1, STRIP1, SLC2A14, SLC22A11, ENO2, PRUNE2, EXT1, KRT10, KLK7, SLC43A3, TMEM147, GADD45B, TFB1M, PDE4D, CHD9, BIVM, ALG3, SFTPD, MTCH2, PDAP1, TCEAL4, NDUFA3, EMP2, PLXNB1, CHCHD2, ZNF292, CYSTM1, HNRNPAB, CACNB1, PPM1G, PPP2R1B, MCU, APLF, PRPF19, SLAIN1, MCM3, FAM221A, ASIC2, PDK1, FHOD3, RBBP7, DPP10, GPAA1, MCM4, DCAF1, SDHB, FAM216A, SPIN1, VIM, NT5C2, NUP35, RCBTB1, PABPC4, PTDSS1, XRCC5, NCAM1, RNF220, ACLY, MRPS35, ELOVL5, LYPLA1, F8, HNRNPA2B1, BICC1, TKT, MRPS11, PTPRN, SYNPO, CFAP251, RRM2, NOL6, DDAH1, ACO1, DRC9, ALYREF, NUP210, MTHFD1, MRPL4, ARHGEF4, MEIS3, ABCE1, CORIN, NIPA2, TCF19, RIDA, CARNMT1, TUBGCP4, LAMA1, NAA25, CADM1, KLC3, ANKRD37, DDX46, IDI1, FASN, TMA7, NDUFA11, VDAC2, HSD17B12, ABCF1, SNRPF, RORA, P3H2, STC2, USP5, TRAP1, GSTCD, CDH6, SEC62, DIS3L2, NCAPD3, LRP8, HSDL2, TNRC6A, NDUFA9, SERP1, SNAPIN, SYNRG, GNPDA1, SPANXB1, MXI1, TTLL7, UFC1, KCTD15, PDHA1, NDUFV1, SRGAP2C, USP48, TMEM37, GDAP1, JARID2, CDT1, MAT2B, PTGES, STMN3, WDR77, SETD9, PCDH11X, MRPL24, PRDX1, NUDT3, MSRA, VSIG10, ENO3, CLPX, TCAF2, LMAN2L, CTNNB1, LDAF1, POLR3B, MTMR1, HBS1L, SMUG1, GTPBP4, HDAC2, RBL2, STK3, LITAF, COPS3, POMT1, ACADM, DLG1, VPS13D, LIAT1, IFNGR1, BICDL1, VAMP7, ITGB1BP1, IL32, DGUOK, XRCC2, EVC, KLK5, PCID2, SSX2IP, UROD, PHACTR1, MGLL, SEMA4A, NT5DC2, SELENOI, PUF60, CABLES1, NR1D1, CYP2S1, SLC4A4, PLEKHA7, SLC38A12, UBFD1, ARHGEF26, TMEM97, MAPKAP1, NAV1, CLSTN2, DHCR24, TFCP2, ST7L, SLC4A1AP, ANKRD29, LAMB1, HCFC1R1, EIF3A, OLR1, MRPS27, CTSH, ACOT7, MED15, FDPS, HSPA14, TEAD4, INTS7, CIAPIN1, TRAM2, CHTOP, GSTM3, TMPO, GIT1, U2AF1, NDRG1, KLF6, RRP12, UQCR11, EFTUD2, PIGS, KCND3, MICOS10-NBL1, NFE2L3, DIMT1, STARD5, RDH11, ATAD5, GOT2, FABP5, NEU3, NOX1, ZC3HAV1, RAD51C, SIK1, DCBLD1, PTPN3, ZNF880, UBE2G2, MX1, TXNIP, ATP6V0D1, GPANK1, PRKCE, HOXB2, ITGBL1, UBA2, TPBG, OXCT1, C1QBP, SLC7A5, P4HA1, MAN2B1, TGM2, PNO1, OAS2, IFT74, OAS1, TXNRD1, CFAP36, TSLIG3B, ADAMTSL5, RPRD1B, SLC45A4, WT1, CACNA2D3, POLA2, FAU, DDOST, ST6GALNAC2, TNXB, NUP188, SNRPA1, SRSF5, PDHB, SLC5A6, NPM3, VGLL4, CTNS, NOTCH3, TOMM5, EPB41L3, LSS, FUS, TANC1, IL22RA2, LAMC1, MAGI3, ERG28, MDH1, LPP, SARS2, DDR2, SLC4A11, AKIP1, FKBP5, WARS1, EIF3D, CNN1, STMP1, OGDH, NUDT9, NUDT4, E2F4, FBXO3, RER1, SIGMAR1, ORC2, ADARB1, CCND2, MX2, SRGN, HP, TGFB1I1, SH2D4A, PRMT1, SLC35F6, BNIP3, ATP1B3, ZNF367, GPN3, SSBP3, VSTM1, ALDH9A1, ZNF92, CXCL14, HNRNPUL2, NXPE3, ADGRG1, SARM1, POLR2B, AGAP3, HOOK1, BACE2, TMCO1, ATP5MC3, HSPE1-MOB4, NUDT5, CRCP, ORMDL1, HPS5, STAU2, PTPN11, SPEF2, AAMP, SAE1, SULF1, ATP6V1B2, COMMD4, RBM14, SHKBP1, RFC3, SRSF6, NAPRT, RPA1, MTCL1, ALDH1A3, HNRNPH1, RSRP1, WNK1, ABHD5, ZFAND6, ASAP3, FYN, DDX39A, RASSF4, RABGGTA, PTK2, GPATCH4, CDK4, ATP9B, TMEM38B, ITIH5, ITPR1, CDK18, HERC4, PLXNA1, MBOAT1, PLEKHA5, ARID5B, AK4, RHOU, POMGNT1, ATP13A1, CSAD, CSMD3, DDX49, AHCY, INPP5D, PIK3IP1, NDUFAF4, RBBP4, TMEM44, FAM117A, EIF4A3, RDX, NUP43, FCHO2, UNG, DDB1, UNC13D, TOB1, KIAA1217, BRF2, SLC20A2, ERCC2, MPHOSPH6, FEZ2, PNPT1, PUS7, CEPT1, PWP2, UBALD2, ZBED2, UQCC2, SLC48A1, ERO1A, KMT5A, MRPL43, SLC12A8, PDE4DIP, ITGA5, PPP2CA, GJA5, RPL18, AGL, CTTN, DDX52, AP3M2, HECTD1, GLS2, CNST, ILF2, NUBPL, MRPL20, CEP350, TUBA1A, STIP1, BAIAP2, DUS3L, SRSF3, ANAPC15, AMPD2, EBPL, IFI27, SLC46A1, PGD, PTMA, INTS6L, TCP11L2, RBM45, TRIM29, PDLIM5, MAP3K12, HEBP1, SPRY1, ABCC5, GRIP1, SMARCD1, ABCF2, SDHAF2, PBX2, SIRT7, CYP4V2, VASP, HAT1, PTK2B, ETFA, MFAP5, NEDD9, ATP5F1D, WDR41, NUP93, CYB561A3, CIAO1, COPS4, ACADSB, PCSK7, DHX38, CD72, ZFP36, FANCC, NDUFAB1, ABAT, DNAAF10, NR2C1, THSD4, HLTF, CPSF6, CRYAB, NDEL1, PHLPP2, MTRR, MRPL51, WDR83, DHCR7, BAZ1A, MAGEH1, COG7, POFUT3, ATPSCKMT, ACIN1, NCBP1, IDH1, IKBIP, NAXE, DHX15, REEP1, GET1, DMAC2L, VCL, PA2G4, GIGYF2, SFXN5, ZNF512, ETS1, IFITM1, H2BC12, TSFM, ATAD3A, PPP6R3, ABTB1, C2CD2, MYO5B, DENND6A, GPNMB, APRT, BSDC1, AQR, PRPF3, AIFM1, GRAMD2A, PODXL, PXMP2, FLCN, BLTP3A, TMEM165, KDR, EIF5A, NBPF12, NR3C1, MMAB, KITLG, FBL, UROS, ADRM1, CHORDC1, CAP2, HSP90AA1, DNPH1, CSPP1, TBCEL, UXS1, GCFC2, CYCS, CCDC47, ELOVL6, RTTN, PIEZO2, TLE4, HSPBAP1, THEM4, CTH, DMXL1, PRDX3, SLCO2A1, SH3BP2, CRABP2, TRUB2, FAHD2B, EIF3K, LMBR1, RAB9B, UTP4, KLF7, SETMAR, RANBP1, PPP3CC, MICOS13, CLEC16A, ADI1, LIN52, SLC25A23, PIGU, CORO1A, EXO1, OGFRL1, CSTF3, ARSI, CD82, URM1, DTNBP1, STX3, PRDM15, PAM, PCBP3, ADGRA3, ADAMTS5, TOE1, LAMA3, RIMS1, FKTN, NCK1, CRISPLD1, MTA3, SLC7A7, NARF, MVD, PPM1M, PTRHD1, PSG3, CLIC4, MT1E, LDHB, TIMM17A, ATP5MF, APEH, TIAM2, RPA2, KCNMA1, GSAP, ANAPC13, BICDL2, KCTD10, TARDBP, RAB11FIP1, MCRS1, PDE1C, GRWD1, IDE, LIMCH1, CNOT6, IPO4, KIRREL3, FIBP, STX1B, HMGCS1, NDUFB9, CFAP221, NARS1, NIPAL2, KAT2A, SLC7A8, ZFR, OSGEP, PDSS1, ATP6V0B, MAN1A1, GGT5, MDH2, PPP4R4, RBM8A, TNIP1, TMEM141, RDH10, MIS18BP1, DAGLB, C6orf136, SRFBP1, DYNC1I2, BTAF1, SH3BP5, RNF8, VDAC3, RBM6, ELFN1, SLC30A7, TFAM, NFIA, LUC7L3, ALAS1, AXIN2, MPP3, SIPA1L3, ABCC4, CDC6, DLD, PAXIP1, TRAF3, PHF1, MXRA5, RAPGEFL1, HSF2BP, PSIP1, NARS2, SMARCD3, PBX1, CCND1, TRMT2B, ST6GAL2, DMAC2, PTK6, CD68, UBE2J2, SORL1, ZNF195, POLR3H, ZC3H6, GON4L, EEF2KMT, CHID1, SCNN1A, CAD, STRA6, ATP5MC1, BSCL2, TIMM50, CCT2, DAPK1, RHPN2, SRPRB, AUTS2, GSTK1, PSMB5, PXDN, AP1G1, COX5A, KCTD9, UBXN8, MLF2, MOCS1, LRIG1, ATP5PB, RCN2, SLC25A19, S100A16, SLC25A25, TAF15, CAPZB, CFH, ZNF121, ATXN2, TLE1, NECAP1, PSME3, ZNF563, EIPR1, SLC3A2, WHR1, GART, TNNT1, MCUR1, PPP5C, HNRNPL, GINS1, NDUFB8, ZNF76, GPALPP1, TPM1, ANKRD36C, CYP17A1, LUC7L, COPB2, TNFSF18, REC8, SLC8A2, RUNX1, TDG, SNTB1, EIF4G1, MOCS2, MOB3C, TNS3, BCKDHB, ATG7, PXDNL, DCTN5, CADM4, FAM193B, PPA1, ANKRD36, CHAMP1, QPCTL, RHOQ, FBXL2, RNF185, PCSK6, HACD2, KDM4A, ANK2, UQCC1, ATP6V1B1, XAF1, CNGA2, MFSD12, BAX, CUTA, LSM10, TRPV3, FARSA, GLYR1, ALDH6A1, DAAM2, CCDC51, GAB2, CUL5, PDCD7, MCM8, PHKG2, CHI3L1, ERVFRD-1, PLEKHA4, HSPA4, CD74, SYT17, TXNDC5, TRA2A, PARP1, CHD1L, MICB, PRKDC, TTI1, BBS2, CASP8, EIF2B2, LIMA1, UBC, LRRN4, TTC19, PEG10, APLP2, SMTN, PSMD1, GPC6, HEATR3, HSPE1, PLCB1, THOC3, ENSA, ASAP2, DTX4, OAS3, DTL, SEMA5B, FAM234B, AP1S3, THOC2, IQCK, MBP, KIAA0586, STARD10, CASP6, SAA1, ADH6, ENOSF1, PCCB, ATIC, JMJD1C, PSMB7, HARS1, DFFA, TGFBR3, XRCC3, AP3B2, ANKRD17, PARK7, WNT2B, RRP1, HGSNAT, WWC1, TFB2M, PIAS3, BCAT2, NME3, PPDPF, CARS2, PHGDH, WDR37, SPRYD3, TMEM117, CHP1, NUP205, HNRNPH3, TNRC6B, RBMS3, VEGFC, MYO1E, ANKFY1, NDUFB5, SRM, MTREX, DYRK4, SNRNP200, PAPOLA, PLPP2, ECE2, MYO9B, DPP3, MCM7, SPARC, COX7A2, ACACA, ECM2, MAPK1, PPFIA4, CUL4A, TMEM132A, CPEB2, LSM4, ASRGL1, RAB27A, CENATAC, ELOC, PI4KA, FNTB, VPS52, CLSPN, ACTR1A, DROSHA, LYPLA2, APOO, NAA15, DCAKD, EIF3L, ARHGAP8, TSPAN4, TPD52, ELAC2, PSPC1, C8orf33, PPP4C, AAAS, DDX19A, CA2, NOP58, DPY19L3, COPS9, ACY1, TFRC, MAX, TIMM8A, NOL8, SLC25A30, MAGED1, HNRNPC, FZD1, MRPL48, CFAP20DC, C4orf46, PTCHD4, DCXR, NDUFS7, FMR1, WDR5, FANCI, MEIS2, R3HDM1, HMBS, SCRN1, USO1, ID2, KCNK2, SMC2, WSB2, IRS2, ATF6B, TPRKB, ZNF584, VPS35L, AHSA1, SRI, MCM2, ATP13A2, UNC5B, GMDS, LYRM2, WNT4, MCCC1, AUH, IQGAP2, COASY, ARMC6, SQSTM1, PPHLN1, HDAC8, DLGAP4, GLIPR1, RRM1, GCA, CASP3, OBSCN, TSPAN31, IFI44, VARS1, TIMELESS, DMKN, COPS8, CDKL1, EPPK1, NACC1, MMP2, ILF3, RTN3, RNF141, RGS5, PKP2, TRA2B, CHSY1, MRPL17, PPAT, EEA1, PDZD2, MTO1, TTLL12, PLCB2, PRR5-ARHGAP8, PSG6, ZBED5, RNFT1, MAP3K15, GINS2, FBXO9, ANKRD13C, PTCD3, C4A, NIP7, POLR1C, NR1H3, MRRF, NLRP1, FHL1, SRGAP2, HSPA9, PITRM1, SLC25A16, TMEM214, BRAT1, NEDD4L, C1orf174, RPL6, IGF1R, CYP2R1, CFI, PSMD2, ETFB, MIEN1, CLDN1, EIF4E, MMADHC, C19orf53, UBE2V2, SFXN2, EIF4E3, FHDC1, ACAD10, FBXL19, UBE2H, SLC38A9, ASB9, SPG7, CDK5, IGF2BP3, AFG1L, FAM111B, GP6, PPP1R13L, INTS3, NAE1, RPS23, VEGFA, ENPP1, PON2, ACACB, ZFHX4, DHX9, HSPD1, B3GAT3, PML, NQO2, ARHGAP17, CUL3, NQO1, HMGN2, LCN2, BUD23, ALG8, MFAP2, SLC35F2, ETHE1, ANAPC5, CRLS1, G6PD, PALLD, RAD51, MREG, IFIT1, AMD1, FASTKD2, STRIP2, SLC19A1, IL21R, CLCN5, A2M, HSPH1, ENOX2, MAPT, ITPA, KHDRBS1, GSDMA, AKR1A1, STON2, AKT1S1, BRWD3, NPPB, PLAA, GNL3L, ROBO1, VTN, CYRIB, STRAP, SNX25, DENND2A, MSRB1, CIAO2A, ANAPC7, VPS13C, ANKRD44, PICK1, MMS19, PREPL, CASK, OXNAD1, TMEM254, SLC39A8, ISOC2, UBP1, SAP30BP, KLF5, OPTN, ARPC1B, SNRPD3, ULK2, NUP153, RUVBL2, RDH13, PPME1, AFDN, IARS1, MPPE1, BCAM, RNH1, MRS2, DDX20, UHRF1, ALDH3A2, PLXNA3, ACSS2, COPB1, CAPN5, EIF4B, RNF167, CDC23, RNF123, RAB29, HK2, ADAM12, EIF2AK1, SMAP2, CCT6A, CREB5, EHD1, PRMT7, DNAH5, GTF2H3, SMPD4, IVD, SOS2, UBIAD1, TRAPPC2L, FADS2, SNAI2, MUC16, ANO6, HACD1, OSBPL3, COXFA4L2, DEPDC5, COX6C, GMPR2, WDR74, PEBP1, GRAMD1B, DISP1, ERBB3, SF3B3, LETM2, RAB7B, SZRD1, TM7SF3, WNT5A, PSG2, CFAP263, DNM1, TRMT61B, GEMIN4, GPX8, BMP4, FAM153A, SMPD3, SLC47A1, PLXNC1, FBN2, COG2, PSMC4, PAICS, LIFR, NTN4, NAA60, DNAJA3, SUCLG1, ZBTB8A, DAPK2, SHISAL1, AGO4, AIFM2, SBSPON, MYO10, DEPP1, CPNE7, SPPL2A, SCPEP1, THBS2, ABHD17B, GREB1L, TDRD7, DDX23, CA12, FA2H, SLC25A33, RPS15, BCS1L, ACAP3, RAET1E, KSR1, PLEKHB2, BST2, TM7SF2, ACAP1, HOXA5, SPOCK1, DUS1L, HNRNPD, SNX2, SLC35B1, ENAH, SLC25A44, UBB, PLAT, AKT2, CXCL16, WLS, IMP4, MUC1, STIM2, TMX1, KCTD4, LYRM1, NOL9, SEC14L2, CMPK2, LRRFIP1, RPGRIP1L, PNPO, FNDC3B, NECTIN4, TUT4, PCED1B, AHCYL2, C3, SACM1L, MICAL3, ARIH2, ZNF133, DNMT1, CHMP2B, NSMAF, MT1F, COQ8A, POLR2E, RPE, PSG1, NUP160, SLC25A22, SERINC5, ST3GAL5, TJP3, MTERF2, PTPRM, ZDHHC7, NOLC1, UQCRQ, SCLY, ATP5F1A, ELOB, CAMK2A, RASA2, TRMT1, PPFIBP2, LPAR2, C2CD3, PARP6, NCOA7, SRRT, UQCRC2, AACS, DDIT4, DNAJC6, METTL3, CREB3L2, PLEKHH1, ACTB, CRHR1, ZFPM2, NAPA, PPIH, SATB1, HELLS, GAS1, SLAMF7, CEP89

Column: Table2.XLSX-HT29HvsN20-Unnamed_3
Caption: Click here for additional data file
Genes (615): PABPN1, DDX41, STRADB, SETD5, PWWP2A, VGLL1, VPS39, KIZ, CA9, NIPBL, UBE2G2, RNF149, RPL9, SHC1, BMP2K, RASA4, BHLHE40, CLIC3, PDCD11, SLC4A4, ID2, AMD1, ARPP19, PRKAB1, TFB2M, CHRNB1, ERBB3, FNBP1, FAM162A, LGALS8, IMP3, APLP1, MAP3K13, LYAR, CCHCR1, ZNF121, CDC27, JPT1, NUP50, ACTR1A, CKMT1A, NXPH4, CRLS1, FOXJ2, BIVM-ERCC5, ARHGAP32, PDK3, RNF25, FASN, SLC38A12, CDR2L, PFKFB3, PCYT1A, PFKP, F2R, TMEM131L, ZNF384, CTSC, RPL36A, HS3ST1, GAL3ST1, NRBP1, RPL41, RPL7L1, SERPINE2, SENP5, UQCR10, FERMT1, CTNS, TMEM120B, ARPC4, DUSP6, NUCLEOLIN, LRP1, LOXL1, RNF24, PER3, RRP1, RRS1, TMEM254, DAG1, ADAMTS6, RPL22L1, PIAS1, SSR1, SAR1B, CCNG2, ARL2BP, MAGED2, NECAP1, RPS24, LRBA, POLR1B, TMEM248, KRT19, TSTD2, CDKN2B, RPS23, CDK19, LETM2, DHDDS, TMEM150B, RPS18, CXCR4, THNSL2, CSPG4, ARHGAP12, RBM14, ATP2A2, WDR33, URB1, PITPNB, SREBF1, CCDC33, UBIAD1, GNB1, EDN1, NOL9, MAX, ACOT11, SLC12A2, LCLAT1, PARP14, U2AF1, UBALD1, PA2G4, DNAJC30, CEBPZOS, SRSF6, URB2, MTAP, LDHA, UNC119, PUF60, CAMSAP1, BBS2, LRRFIP1, RPL11, NDRG1, PKDCC, PKN2, SHISA5, DKK1, TIMM50, PPP1R14B, NABP1, CEP95, USP36, KMT5A, SYNCRIP, SAG, CYP2B6, NR1D1, RNF183, MCF2L, PTCD3, UBC, TIMM23, NAT10, GEMIN5, QSOX1, PTPRM, ENO1, MAT2A, DUSP11, AKT2, HCCS, GPA33, KATNA1, ALG13, ACSS2, FAM120AOS, RPS4X, CENPC, PICALM, SMAD6, UTP4, DBP, EGLN3, HMBOX1, CRYL1, HNRNPM, TBC1D31, NSUN7, TOMM5, PHF21A, CD47, MUC16, NR5A2, THUMPD2, PSPH, RHBDL2, MKRN1, C11orf58, MPZL2, ZCCHC4, ATF7IP, RPS5, NOP58, UNC93A, LIAS, UBAP2L, KCNH2, PBX1, PRPF38A, PPIA, MXI1, RPL27, MMACHC, RPS9, PSME3, ALDOA, SERF2, POU2AF1, ZNF35, GPATCH4, RESF1, GSK3B, PNPLA7, TPI1, RALGPS1, AIRIM, HNRNPD, AEN, DDX52, MRPL51, TSC1, RNF213, DTYMK, PPP1R10, ANO1, FNTB, SLC35A4, KIF9, CPSF6, LPCAT1, RPL38, RPS17, TGFBR3, RPL22, OTUB1, SLC2A1, PRR4, RBM5, DCUN1D4, DDX17, APLP2, RNASET2, DAGLB, CYP4F2, TMEM63A, RIOK1, OGFOD1, NPNT, DENND6A, SHANK2, RNASE1, PHLDA1, NOL6, MYNN, POLG2, ADM, UCHL5, TJP2, MLKL, PITPNA, RRP12, ZNRD2, TNS4, PPP1R3E, DPH2, FCGR2C, PRRC2A, RAD51B, REG4, RIBC1, RPL30, ATMIN, GAK, RAB35, EEF1A1, PADI1, URGCP, TRAPPC1, CD58, TBC1D23, HNRNPA1, LDHB, PSMD12, ALDOC, HIKESHI, POLR3H, ZNF706, ANXA13, EIF5A, FYN, SLC25A32, NOP16, SLC11A2, MYC, DNAJC8, GIGYF2, ARHGDIA, RPLP1, USP42, PGM1, SPRY4, PPP1CA, PSMD11, TJP3, NPEPPS, RPL37A, GALM, PLXND1, WBP2, MYO6, CDCA3, HMGCS1, SOX9, RNF128, UTP6, OGT, ID1, ERO1A, MICAL2, SLC29A4, MYLK, SPIDR, ZMYND8, CDR2, E2F4, LYZ, SLC5A6, FXYD5, PNP, BLCAP, DHPS, DENND3, EPB41L2, PDZK1, SLC6A8, FAM149A, AKR1E2, ABCA2, GATM, ULK1, EREG, SRSF1, CDK12, TMEM214, ARFIP2, CAPZA1, GATC, DNM2, GTPBP4, JMJD1C, ERRFI1, SMARCA2, CDC73, SELENOW, RPS19, NOL11, POLR1A, CNTRL, TRPS1, LARGE1, SLC3A2, RPL7, NCOR1, HNRNPH1, LIMCH1, FABP1, PPRC1, SPINK1, KDM3A, PCGF5, CYB5R2, SPPL2A, CERS2, CITED2, TNFRSF14, POFUT4, SLC35B4, CDH3, MPDU1, TRMT6, RGS3, HSPH1, VPS13C, ANKLE2, TMCC1, UTP25, TFF3, STX2, PGK1, APOBEC3C, ARAP1, NOP2, FFAR4, CAPRIN2, LTBP4, EFTUD2, PLK2, MYBBP1A, POLR1G, ILK, ATP6V1B1, STARD4, PHGR1, CDC25B, CDON, DIMT1, PRKAG2, MRPS23, MCTP1, NOX1, NAGK, ANKRD37, ARHGAP17, PRP4K, GTF3C2, MFSD12, PLEKHB1, PDE9A, POM121C, NDNF, DNAAF11, CDH17, EGR1, TRIQK, UPK3B, EIF3H, ANXA2, RPL34, NME4, YTHDF2, DDX56, SPPL2B, PSPC1, SF3B4, ZNF638, NVL, REPS1, RIPK3, TMEM37, KMT2C, FAXDC2, ZC4H2, NIT2, PTGR1, STXBP1, PPIL2, MUC5AC, PLD1, NAXE, CLSTN1, BNIP3L, GRWD1, TBL1XR1, PREPL, ZFAND4, HILPDA, GOSR1, PSMD5, ZNF451, WDR74, INTS6, MTRR, RPL37, HTRA2, SEMA4D, BTNL9, PIK3CB, MT2A, DIAPH2, KIF1B, SPTAN1, PLOD2, GMPPA, FLCN, RELA, PAM, RAP1B, C1QBP, HNRNPH3, CHID1, DHX15, SHH, YTHDF1, MT1X, PEX7, PGAM1, MAEA, COG2, KDM6A, NNAT, TCEA3, SPAG4, CIAPIN1, GPI, RPS25, SGK1, DDB2, CALM1, NPIPB4, ZP3, SPATA6L, TDG, EIF4G1, CORO1C, NAP1L4, PFKL, BRMS1, INTS3, GEMIN4, RPL19, MRPS30, BTG3, TESC, KIF13A, ELAC2, GRHL3, PDK1, TBXAS1, HEXB, TAF4, ZNF76, WDR36, KDM2B, MED17, TTC14, EIF1AX, RPL12, KIF11, DIDO1, ISL1, H2AC13, STYK1, SLC3A1, RNMT, S100A10, CCSER2, SLC35F5, OBSCN, CCNJ, RPS6, HHLA2, BCKDHA, CMC2, CP, SECISBP2L, RALY, SRSF3, FAM13A, LIPE, TMEM138, STAT5A, RPLP0, RNF146, APOL1, LGALS3, CDV3, POLR1C, P4HA1, DDIT4, SORL1, STPG1, TMSB4X, CAMK2G, FAM86B1, SLC35B1, PHLDA2, WHAMM, GLG1, NUP88, ACP6, RPS26, VPS37B, WASF1, ARHGEF10L, ORC4, THADA, ANKZF1, NSUN2, SLC38A1, TIMM23B, CSNK2A1, CCDC7, PDE8A, CD99, FOSL1, NIFK, UBE2H, PDZK1IP1, WDR73, MELTF, DUSP14, NXF1, MNMIP1, EWSR1, KRI1, SCP2, COXFA4L2, LGALS2, PMPCA, TUBGCP3, SF3A2, RAB18, ALDH1L1, PTPRB, GPX3, AIMP2, HK2, VEGFA, RPRD2

Column: Table2.XLSX-Capan1HvsN20-Unnamed_3
Caption: Click here for additional data file
Genes (692): APOL4, SACK1A, ADGRE2, XRCC2, NAT10, GPS1, SULT1C2, ZNF385A, GTF2A2, SLC38A1, UBAP2L, CDIN1, POLD2, TMEM176A, USP11, AHNAK2, MERTK, SSRP1, PSORS1C1, NUFIP1, SAE1, ZNF362, DSCC1, ACAT1, DKK1, CDC6, SCLY, TGM2, VWDE, USP33, TCTA, KCNQ1, ZFYVE19, FSCN1, BBS4, YARS1, GFUS, BPIFB1, TSPAN9, LPCAT3, VARS1, FUS, TIMELESS, ANKZF1, CHMP3, MB, TIAL1, TMEM39B, SPOCK1, MRRF, SPPL2A, PRPF19, SIX1, ALDH3B2, IPO4, AUP1, NLRP2, GEMIN4, NARF, CTH, TCF19, CCND1, GTF2H2, HERC6, IL34, VNN1, BYSL, SRSF10, AQP3, FRY, NAPRT, RFC2, NSUN5, STIP1, MACROH2A2, HEATR4, PRKACB, ALDH3A1, USP54, SNU13, SMARCD2, LRMDA, FRMD6, ABHD6, PIK3C2G, EXOG, LIMS1, ZMIZ2, SEMA4A, LGALS3, SPAG4, TMED5, VPS52, FASN, CCSER2, RPL29, TRA2B, PAQR5, DHRS11, AKT2, RFC3, PDK1, RBM3, JCAD, HLA-DPB1, YWHAB, ANP32E, SPAG1, ZFTA, ATPSCKMT, CTTN, RNF213, FANCA, ELF3, ACY1, EXO1, FADS2, EXOSC2, EIF4ENIF1, MTRR, ANKFY1, NEDD9, H2AC8, LAPTM4B, RALY, SAA1, SWSAP1, POU2F3, AKR1B1, ZNF76, RNF125, MCM2, PTPA, MOV10, RMND5A, AP1G2, GTF2IRD1, TNFAIP3, PRSS1, WARS2, DOCK10, IPO9, H2BC12, SLC4A11, USP5, CDC25A, ZC3HAV1, IQGAP2, GNL3L, TMEM205, SLC43A3, GINS3, CHAF1A, RORA, CHID1, DMC1, ITGA5, APOL1, ZNF782, PFN2, CTSS, SCIN, RPS21, SMARCB1, MMS22L, F3, GNG11, B3GALNT1, STK11IP, DDX56, CLIC4, DNA2, NPEPPS, NAV2, ATPAF2, MKI67, PTPRM, RBP1, IKZF3, PAQR8, FGD6, F5, AKR1C3, SF3B2, SLC2A3, PHB1, ALG14, GPT2, APRT, GINS4, CPVL, NAXE, CAV1, PTPRU, XPO1, FNTB, RAD51, HAPLN3, NCOA7, UBP1, ARHGAP5, NFKBIZ, CFAP251, ACSM3, BTAF1, MLPH, TMEM165, SCAP, NPIPA1, MPDU1, FXR1, EMC10, NPIPA5, ANKRD42, GSTK1, TFAM, PABPC4, CHAC2, NPIPB4, COL4A2, CD74, ARRDC3, SLC19A1, DOCK8, CYP2B6, POFUT4, NR4A1, ETFA, SLC7A8, BCAS3, BRCA1, ATF6B, TIPIN, TIMM50, DUOX1, TMEM63A, CATSPERG, RAD51C, SPG21, ANXA4, ERN2, GABBR2, MXI1, IL33R, FAXDC2, OVGP1, ME1, PCSK9, HAL, TMEM176B, CSF1, BLM, PNMA2, NDUFC1, CMSS1, ANKRD36C, TADA2A, TGFB1, MCM5, INSIG2, PIM1, SHMT2, GABRP, KIF22, RAC1, CHD3, TRIM29, LRIG3, MAP7D2, EZH2, RFWD3, KLK6, ANK2, ALS2CL, SLC6A9, TMT1A, DCTPP1, EGLN3, TPM3, HNRNPM, CHST10, RNF25, SH3TC1, NFU1, GDF15, GID8, SARS2, FKBP5, TMEM91, WDR75, GRHL3, ATP2C2, SLC3A2, PSME3, FIBP, PIGL, CIMAP1A, PTTG1IP, FDPS, SLC35F6, SIGMAR1, ARMC6, MCM4, MYPN, TRAP1, LDHA, EGLN1, DHX30, NUP188, AP1B1, TUBGCP4, APOL2, POLDIP3, PDZK1IP1, UGP2, ARPC4-TTLL3, NNMT, ZNF98, CALB1, THADA, TTC38, NPC1L1, ALDH2, TMEM40, NDUFA11, UNK, HLA-DRA, POLR3H, CDA, CTPS1, POLR3B, CP, CNOT4, RASSF4, EPN3, INTS3, MEST, EMD, CDK4, WDR77, FAR2, OAS3, PPIL1, GINS2, HGD, ZC3H6, DNAH3, JDP2, RAI14, RBM25, DEPP1, NXPH4, RHOQ, ACOT11, LPCAT4, NGLY1, TMEM158, GRWD1, SPINK5, FAM153A, CITED2, ERICH1, MRPL32, PUF60, SLC44A4, BANF1, ICAM2, HELLS, SLC7A5, IGFBP3, NREP, WWOX, ZNF367, CHAF1B, CACNA2D1, IL20RB, GUCY1A1, SRM, CTSA, IL1B, ERICH5, ENO1, NDUFB2, HSPA9, SMAD1, PSKH1, MOCS2, ARL6IP6, PRPS1, AGTPBP1, CCDC146, NFYC, PPP5C, ALDOC, POGLUT1, DTL, RBBP4, ANKRD37, SLC43A1, RNF220, POLR1A, AMN1, SAT1, HIKESHI, TMEM237, RBL1, TMEM45A, PIP5K1A, CPT1A, DUSP15, DUOX2, SHISA2, NDRG1, MCM3, DNMT1, ATP1A3, HUS1, BHLHE41, APOBEC3G, CHP1, HIF1A, CSGALNACT1, PPP1R12C, PLEKHS1, PITRM1, PLAUR, ADCY3, APOBEC3F, RIPOR2, LRIG1, CDC45, BDNF, PHGDH, USP49, UHRF1, SETMAR, DNAJC8, HILPDA, HLA-DRB1, TP63, ATAD2, ZFPL1, TUBA1C, SLC25A6, ABO, NCF4, UQCC2, EFTUD2, PEG10, KIF9, CATSPER2, SLC6A20, PCNA, ANKRD36B, KRT13, CAPRIN2, PTPRG, NUDT3, DNAJC9, IFI27, GTF2I, CLDN1, CAMKMT, PDE4D, WWP2, ABCF2, GSPT1, EFR3A, UROD, FAM13A, SEMA4B, MYO5C, PCCB, C1QBP, MTHFD1, PLEK2, ZCCHC8, ATP5F1A, MSX2, DNAH5, EFEMP2, SEMA3F, ADGRA2, SRSF5, NUP50, MMACHC, HPS3, NR5A2, NDUFA9, HSD17B2, TSC22D2, LMO4, CENPP, CABYR, TPP2, GPX2, TPCN1, SMARCD3, IYD, ALDH3A2, TMEM50A, PDE8B, PSPH, TMPRSS4, CFH, FBF1, COX5B, FUT3, P4HA1, CYP27A1, STEAP3, U2AF1, SLC26A9, LGALS1, PLCB2, OSGEP, ETV5, MECOM, SLCO3A1, PPP1CA, PGAP3, AP2M1, ALDOA, VPS35L, GCLC, PIGS, CBS, CST6, MCM7, SELENOW, NELFCD, STAT6, MRPS9, PLAT, SF3B4, PHF1, ASF1B, SLC30A4-AS1, SRSF1, SLC9A8, CNTRL, SFXN4, TTLL3, VCAM1, RHOBTB3, TTC7A, TMEM156, LMAN2L, DNPH1, HNRNPL, RPS15, TNNC1, TRPM4, NRG4, FERMT1, KLF7, SLC2A14, ATP6V0A4, RPL31, PDE4DIP, CENPV, MAX, PGD, SLC1A4, HOXB2, CAV2, GLCCI1, ZMYM2, ITSN1, UTP4, ADSL, NKRF, RANBP1, POLE2, VBP1, GAL3ST1, EIF1, SFXN5, ELMO1, PCYT1A, HNRNPD, XRCC3, ROPN1, EDAR, CIB2, ATP5F1D, LYPD6B, SDR42E1, FNDC4, IGF2BP2, UNG, AP4S1, IL2RG, COBLL1, FKBP10, CNPPD1, NAP1L1, RGS7, KDM3A, SLC38A5, KIAA1217, PTGES2, TP53, PPP1R1B, ACACA, COL12A1, ALDH1L2, TESC, TGFBR3, SUPT16H, MNMIP1, KCNE3, PRSS3, PPFIBP2, LIMCH1, CFTR, COMMD4, IRS2, PCK2, NHSL1, LDLRAP1, KCNK15, SMARCC1, BIRC3, WFDC2, ZNF354B, CASP2, CENPO, OSMR, CD44, PLOD2, HID1, LYPD3, FARS2, G6PD, POLR3C, TIMM8B, KMO, RPS27A, CBX6, CLN6, C4BPB, DHFR, SLC4A2, PRSS21, POLE4, CA9, CHRNB1, PELI2, GINS1, STON2, PRICKLE1, GALNT12, CHAMP1, MT1G, PRDM1, ESCO2, ZBED3, PCYOX1L, SMC4, MET, VPS37B, PTPRR, NCLN, CYP4B1, TBL1XR1, DPP3, NECAP1, COPS3, TTLL12, PFKFB3, PTDSS1, THBS1, TUBB6, ID2, DLX5, BNIP3L, ANKFN1, ADM, IREB2, SREBF2, MRPL46, CDT1, TRIM14, WDR83, BCAM, DPAGT1, CHAC1, CFAP96, REN, SPDEF, SLC68A1
